Paper: PMC8493795
Source: Rummagene, which extracts columns of genes from supplementary tables. Genes are given as human symbols even where the study used another organism, and not in the table's order.

Column: RAAIDD-15-41.nxml--Unnamed_1
Caption: **8**  Complied results of the organoleptic evaluation and physical properties of developed tobramycin sulphate loaded chitosan nanoparticles based gelF1F2F3F4F5F6F7F8F9F10F11F12F13
Genes (10): F2, F8, F9, F10, F5, F12, F11, F3, F7, ATP5PF
